Paper: PMC6429804
Source: Rummagene, which extracts columns of genes from supplementary tables. Genes are given as human symbols even where the study used another organism, and not in the table's order.

Column: 12885_2019_Article_5436.nxml--Gene; 12885_2019_Article_5436.nxml--Parameter
Caption: [1], the author noticed that there are some errors with Table 1 and Table **2**  Multivariate analysis on prognosis of the patients (n = 51)SexAge (≥40)WHO (Grade 4)MCM2MCM3MCM4MCM5MCM6MCM7MCM10
Genes (7): MCM4 MCM2 MCM3 MCM10 MCM5 MCM7 MCM6
